Paper: PMC11837265
Gene lists read by software from the paper's tables and supplementary files (Rummagene). Names were converted to human gene symbols, whatever the organism studied; row order is not kept.

Column: Table1.docx-3-Nearest_Gene
Genes (8): NECTIN2, TMEM106B, CLPTM1, BIN1, CASS4, APOE, SLC24A4, PICALM
